Gene lists read by software from the paper's tables and supplementary files (Rummagene). Names were converted to human gene symbols, whatever the organism studied; row order is not kept.

Genes (9): CD44 HAS2 HMMR ITGA1 ITGA2 ITGAV ITGB1 ITGB3 ITGB5
Column: v1.xml-Table_1-Gene

Paper: PMC13702652
